Gene lists read by software from the paper's tables and supplementary files (Rummagene). Names were converted to human gene symbols, whatever the organism studied; row order is not kept.

Genes (1680): PSMB10, PPL, DPP4, CYP4A22, PKMYT1, CSF2, COL1A2, PRKACA, CD55, TYMS, PIK3CG, CCL21, SFTPC, IGF1, CD33, AKT1, ETS2, ERBB2, G6PD, WDR76, SELENOK, HHIP, SF3A3, PIK3CA, HES1, LAMP2, ATP5ME, LY96, LAMB3, MAPK10, IL19, JUNB, S100B, SLC39A6, CD274, PSMD7, CD46, TMEM45B, IL23R, NRP1, XCR1, C7, IL17RB, FZD4, LAMA3, CASP10, ERCC3, NDUFB4, MFGE8, CXXC5, PMCH, TGFBR2, TSC1, REL, CHEK2, MEF2C, MDM2, FOXJ1, CACNA1G, MAP3K5, CEBPA, ATP2A2, IFNAR1, FASLG, FPR1, RAD51C, ACVR2A, BCL10, MEFV, CKLF, RHOB, IL5, H3-5, NTRK2, HNF1A, CD40LG, MRC1, FZD5, MAPK8IP2, LTA, LRRC32, NOS3, RIMKLB, CXCL13, F13A1, HDAC10, ICOS, TERT, IL10RA, UBC, CXCL11, HLA-C, EIF5AL1, OSM, ELK1, SLC1A5, NFATC3, TARP, PBRM1, YTHDF2, ATOX1, ROBO4, TAPBP, DTX4, LDHB, ERCC2, HAS2, USP9Y, JAG1, ITGA9, KRT17, SF3A1, NODAL, EPM2AIP1, RAB7A, XCL1, JAK2, HLA-DPA1, MS4A1, TSHR, POLB, SDHA, MTF1, SKP2, OTC, SLAMF7, AURKA, IBSP, SH2D1B, PUM1, NFKBIA, NFKB2, LAMA5, IRAK2, CCR7, IFNLR1, CD34, TMUB2, SELPLG, POU2AF1, IRAK3, SKP1, LAIR1, ARNT2, ETV7, ROCK1, COL6A3, BMI1, H3-3A, CD48, PBX1, CXCR4, MGMT, MSH2, RPS6KB1, CCL15, KDM6A, TNFRSF11B, BCL2A1, BCAT1, KRT14, SOST, CD22, HIF1A, NID2, RSAD2, TXNIP, PTGDR2, HMGN5, LCK, PGPEP1, CACNA1H, IFNA7, CDK6, SRSF2, PMAIP1, RIN1, IKBKE, PPP3R2, COL11A1, COL3A1, EGR1, GMIP, PPP2R3A, E2F3, PSAT1, GSK3B, CACNA2D2, FGF9, NCAM1, TECR, DUSP5, NFATC4, BATF, KRT19, BMP6, HSD11B1, PPBP, IFITM1, ALDOC, ANGPT1, ACY1, E2F4, LAMP3, SSX1, ACVR1B, FYN, KIR3DL2, CD160, CCNA1, FLG, GTF3C1, ID4, CCNO, KDM5C, IFI35, CD68, OPN3, PRKX, SIGIRR, AMH, RUNX1T1, ADH1A, DEFB1, CSF3R, PCK1, CDK2, DIPK2B, FZD3, GNLY, TNFRSF11A, BATF3, CD53, RASAL1, PTTG1, TNFRSF25, S100A9, ATR, DHX58, EGFR, TNFSF13B, HDAC11, ST6GAL1, FGF14, APOC2, PRKAR2A, BST2, MYD88, RICTOR, RASGRF1, WT1, ACOT12, FLT3, FPR2, PSMB7, MCM2, FURIN, SMAD2, FCGR2B, CCR5, KIR2DL1, LCN2, FOS, LFNG, FCGR1A, MAPK3, UBE2C, IL2RA, PLCG2, TLR1, HHEX, LYZ, LAG3, ITGB4, MARCO, ATP11C, NDUFS8, IL18R1, CREB5, CDKN2C, CD3D, IRAK1, NDUFB8, WNT2, GPI, HSPA2, FCER1G, CSF1, SELP, VEGFD, GNAS, EYA1, EIF4EBP1, BTK, HLA-DRB4, MYCT1, H2AX, NDUFB10, IL1A, PLA2G4C, IL3RA, SHC3, PF4, CD1A, EOMES, SFTPA1, CD6, TOP2A, POLR2J, HPGD, SMARCA4, HLA-DPB1, FGF5, ICAM3, TET2, ITK, OAS3, CDKN1C, IRF4, SOS1, DDB2, CACNG6, CD28, COL17A1, TUBB, SHC1, TCF7, MYC, CCR1, IL12RB2, HDAC1, SPINK1, HK2, PLOD2, PBX3, CCL18, SYK, TTK, RUNX1, BAG1, NKX2-1, SMARCB1, CXCR3, PVR, TIRAP, P4HA2, ISG15, NFE2L2, TNFAIP3, FGF18, SOX9, NRDE2, C3AR1, JAK1, TNN, RPS6, CD207, CD36, RPL7A, CD81, HLA-DQA1, MST1R, UQCR10, COL4A3, MKI67, DNMT1, RELN, CPSF7, MICA, SMO, FUT4, GLUD1, MDM4, SSX4, BMP2, CCL24, MAPK8IP1, KBTBD8, CD1E, CYP4A11, PYCR3, PPP3R1, NDUFB11, PKM, HEY1, CD5, NOS1, PEBP1, ZEB1, MYB, SCGB1A1, GPSM3, RASGRF2, CD3G, ADORA2A, NDC1, COL11A2, MAPT, SH2B2, TFEB, CXCL8, FGFR4, CCRL2, SETD2, RFC4, TYK2, ACTR3B, ARMH3, HMGA2, PTCRA, AMER1, TFE3, OAS2, PDK1, COL24A1, BBC3, KLRF1, RANBP2, CFP, AXL, TNFRSF9, CTSW, PPP2R2B, FANCA, SIRT4, CPA3, MYBL2, ABCA3, IL1RAP, SMAD5, BMP5, SPINK5, NF2, STAT2, IL21R, PGF, TRAF6, CASP12, IL1B, CASP3, GHR, LAMP1, KLRD1, LTBR, OLFML2B, PIK3CD, HLA-DRB5, ITGA2, BTLA, POLR2H, TBC1D10B, MAVS, GBP4, IL16, EHHADH, WIPF1, ISG20, CCL5, ACTA2, CHIT1, LILRB4, SF3B1, IL26, CCL2, CRABP2, NECTIN2, ATG5, BLNK, H3C10, SPP1, DNAJC14, GOT1, TBP, TCL1B, MTF2, NEIL1, SUV39H2, SLC16A1, GRIN1, LEFTY1, TNFSF10, ADH1C, VCAM1, TPR, SFRP1, TNFSF14, CARD11, CHUK, IFIT2, NDUFA12, PLA2G2A, IRAK4, ADA, SNAI2, SMC3, FBP1, TRIM21, CHEK1, CIC, HDAC5, MUC13, IL6ST, VEGFC, IFIT3, CNTFR, VEGFA, MUC1, APOC3, ITGAV, KRT1, CDC25A, CXCL16, EFNA5, LOXL2, LILRA1, CCNB1, LRP6, TNFSF18, P4HA1, TP53, PSMC4, CLEC4A, PIN1, NTHL1, PRM1, RASA4, PFKM, NDUFA11, IL33R, CDKN1A, ICAM5, LAMC3, LTF, CD2, NCOR2, CCNE1, GBP1, ITGA7, GATA1, HDAC3, FZD2, MAP2K1, SLAMF1, AXIN1, DUSP10, MMP11, SPIB, IRS1, MET, ALKBH2, ATG16L1, RORC, CFD, CXADR, HGF, PRDM1, ZEB2, AQP5, PALMD, FCGR3A, TDO2, LAT, FCN1, C2, NOTCH3, TWIST2, RAD50, ICOSLG, FCGR3B, COL27A1, APOE, CCL8, STAT1, U2AF1, TNFSF9, PKP3, TNFRSF10D, ITGB8, TIE1, RAC3, AQP9, MUC5B, RAD21, IRF3, TRAF3, IFNG, SFTPD, SOX2, TIGIT, PTEN, CFI, PRKCB, NLRP3, MCL1, ANGPTL4, GOT2, ERG, PLA2G10, FCER2, RAF1, HLA-DQB1, PDGFB, ID2, CDK1, NOTCH2, FZD7, PPP2R1A, FGF4, AREG, ABCF1, CDKN2B, CLEC5A, C5AR1, HLA-E, TLR9, HLA-DRA, ATM, CLEC14A, RPS6KA6, PIK3R2, IL33, PRKCG, SLC25A1, MCAM, CD209, TPTE, RIPK2, CDH3, GLS, DUSP4, DTX3L, FPR3, LILRB3, ICAM1, FUT5, CCL23, ITGB1, CTLA4, E2F1, SOS2, CCL13, FOXL2, DKK4, ERO1A, NSD2, UBA7, SP1, PRUNE1, CDH5, IGF2R, PSEN2, FAP, CD4, THBS4, COL5A2, CEBPE, REN, TNFRSF13B, SAMD9, SAMSN1, CC2D1B, CCL22, CASP9, CEACAM1, RRM2, PPARG, ATRX, COL2A1, SAA1, ETV1, PFKFB3, NPM2, PDZK1IP1, TPI1, SPRY2, C4BPA, NOS2, PRKDC, MAPK14, CCL27, SERPINH1, CARD9, BMP8A, GPC4, SOCS1, KLF4, FGF11, CASP8, PECAM1, NAT1, TLR3, EXO1, IL34, LAMC2, BRIP1, TBXAS1, IFI16, APH1B, CDKN2D, RYBP, DST, NUPR1, CXCL3, HLA-F, GADD45A, PIK3R1, HOXA9, JUN, FGF10, PRKCD, IDH2, SRR, IFIT1, BRAF, TNKS, TWIST1, CXCL6, PLCE1, NR4A3, CD99, ITGB6, STK11, CD96, ITGAM, PPARGC1A, PPP2R2C, SMC1A, ARID2, MAPKAPK2, WIF1, SERPINA1, IFI27, MASP2, MME, RELA, CCNA2, TTR, MUC2, XCL2, TLR10, LAIR2, NOTCH1, CDC7, IL24, THEM4, NFKBIE, BCL2, RBX1, PDCD1LG2, CEACAM6, IL15RA, IFNA1, FST, FGFR2, WNT2B, STAT3, MUC4, IL17B, POLD1, EP300, IFNA17, CST2, CALML5, PTGS2, TLR7, CDC20, ECSIT, LILRA5, SIX1, TNFSF13, HMGB1, CTSS, TCF7L1, GAS1, PCK2, APOM, MAPK1, CTSG, FANCC, KDR, IRGM, HCK, HSPA1A, LILRB2, ORC6, CD19, ETV4, PARP4, DNMT3A, BCOR, DUSP6, NDUFB1, FOSL1, ITGA6, GZMM, GTF2H3, MAGEA12, MAPK12, GIMAP4, IKBKG, ID1, DLL4, PTTG2, MAPK9, CDC14B, CD276, SPRED1, RHOA, MMP9, ARID1B, ICAM2, ARG2, TLX1, PSEN1, SPRY1, RORA, STK11IP, MX1, CD37, CLEC6A, IL4, PHF6, NFKB1, IGF1R, MASP1, DAXX, PRKCE, HAVCR2, RAD52, ITGB7, H3C2, EGR2, ME2, CD3E, SBNO2, THBS1, BAGE, PTPN5, ITGB3, TP73, SFN, CD244, MUTYH, CCL20, TCF3, DUOX1, HDAC4, STING1, ATF1, ALKBH3, MPPED1, MLF1, CEP55, TRAT1, OAZ1, RB1, CXCL5, ITGA8, ILF3, API5, VCAN, KRT18, F2RL1, REPS1, CDH2, GPR160, DUSP2, ADH4, C3, BAX, PAK3, IRF9, HSPA6, FGFR1, RBP4, SGK2, ANP32B, CD79B, BIRC7, NDUFA2, TBX21, FZD8, CCND1, RPA3, DDIT4, GUSB, AXIN2, FOXM1, CXCL12, MRE11, MLH1, HLA-A, VEGFB, CXCL14, IRF7, FANCL, SFXN1, IGFBP3, P2RY13, NGF, CACNB2, BCL2L1, CX3CL1, C5, CFB, MLPH, RAC1, ASNS, CD59, FLNA, FEZ1, VSIR, NPM1, HSD17B8, MAPK11, EBI3, SFRP4, TIAM1, MAGEC1, RASGRP1, IFI6, CACNA1C, FZD1, EIF2AK2, NDUFS7, AKT2, NOD1, SELE, BRD7, IL5RA, CD70, SMAP1, WNT5A, GZMA, NKG7, NFAM1, GRB2, GLI1, NT5E, AKAP1, PNOC, ASXL1, TRAF2, CCL25, NF1, WNT3, IFNA2, CXCL10, FGF2, APOA4, TCL1A, ELANE, RAG1, MS4A4A, PYCR2, NDC80, CYLD, HOPX, MBNL3, C1QBP, ITGA2B, OAT, C6, TNFSF4, TLR8, FGF21, TNFRSF10B, OLR1, STC1, NECTIN1, CMTM6, ENO1, MAP2K2, INHBA, GPT, BRD3, GPX1, SLC16A2, EGF, IDO1, ACTB, KIF2C, FUT7, FEN1, SRD5A2, NAPSA, LIF, TMEFF2, POLR2D, HPRT1, PURA, TFRC, CTSL, TNFRSF12A, ITGA5, WNT3A, MBL2, CCND3, DUSP8, PPP3CC, POU5F1, TREM2, PLA2G4F, SOD1, BAD, JAML, GLUL, IL12RB1, TAPBPL, RFC3, NDUFA1, PGR, SOX10, IL15, TAF3, TNFRSF1A, MR1, SLC7A5, LCP1, CDC25B, PTCH1, HMGA1, TAP1, TNFRSF1B, ACE2, IL36R, SNAI1, HLA-G, BAMBI, ZNF205, RPS6KA5, PRKAR2B, TMEM163, IER3, IL4R, CD9, HSPB1, MAP2K4, TAL1, CMTM4, HELLS, TLR5, GIMAP6, SNCA, ALDOA, CYP8B1, ITGAE, TICAM1, LTBP1, CDKN2A, AURKB, ZC3H12A, FOXA1, PLD1, S100A8, ASPA, C1S, SOD2, SERINC5, GPX4, PDCD1, IL18RAP, CD164, IL1R1, SMAD4, TXK, CCL3L1, RAD51, BAIAP3, HDAC2, COXFA4L2, MCM5, KIR2DS2, CXCL9, CCL7, IL1R2, PLAT, IFNL2, PIM1, TNF, ITGA4, KLRK1, DUSP1, CD247, CREBBP, SMAD9, CCR2, IL6R, NKD1, MAPK8, UBE2T, FCAR, CNOT2, NTF3, COX5B, NDUFA13, SMAD3, NDUFA6, HLA-DOB, CD200, KRT5, STAT5B, RASGRP2, MPL, PGM2, TNFRSF17, AFDN, DLL1, ATF3, MRM2, PLCB1, BLM, HK1, MAF, TNFRSF13C, GNGT1, TGFBR1, IL13RA1, TNFRSF18, B2M, MEN1, KMT2D, NFKBIZ, SIGLEC5, CTSH, BLVRA, FH, NUP107, ALCAM, MSH6, CDH11, HDAC6, FLT3LG, PTGER4, DSP, LILRA4, TLR4, SFTPB, CDH1, MXI1, H3C8, LY9, CLEC4E, LRP2, GNG12, MERTK, CXCL1, ELMO1, CSF1R, MCAT, ASL, SIRPB2, MICB, TXN2, LYN, IL23A, NCOR1, PRKCA, HERC6, GNG4, GRB7, RBL2, STAT4, CDC25C, CXCR6, TANK, HACD2, TLR6, BST1, SERINC2, SFRP2, RET, CACNA1D, NSD1, RIMKLA, JAG2, SELL, SLC11A1, FSTL3, ATG12, CCND2, PRKACB, SERINC1, RNLS, IFITM2, NDUFA3, CCR3, SRP54, IL6, CR1, ITGA1, RPTOR, FADD, LIG4, MED12, CEACAM3, COX6A1, IRF2, DKK2, ANLN, EIF2B4, MPO, BID, RRAS2, PIK3CB, PSMB9, COL4A4, EWSR1, LGALS3, POU2F2, CD1B, PLA2G3, SHC4, NGFR, IL20RA, PTPRC, ERCC6, TP63, MIF, APOL6, MAP4K2, IFNGR2, CD300A, LEPR, GZMH, NFATC1, PSMB5, TNFSF15, SEMG1, SERPINB2, AKT3, KYAT1, TNFRSF8, ULBP2, APC, NFATC2, LDHA, BCL6B, GZMB, NASP, FANCG, CGAS, CACNA2D1, TNFRSF4, HLA-DRB3, CD63, IRF1, CSF2RB, SIGLEC8, NRAS, FGF7, SREBF1, IL9, ATP5F1D, SIN3A, MAP3K12, VHL, PSMB8, ZIC2, ADM, GATA3, BRD4, TLR2, ARID1A, OAS1, EZH2, IL27, CDC14A, TYMP, DSC3, CDK4, RIGI, FBXW7, MMP7, MS4A6A, BMP7, SPOP, IFNAR2, WRN, KRT10, SH2D1A, MAGEA1, CBLC, CACNG4, PPP3CA, MCM7, MSRB2, TGFB1, IL7, STMN1, ENG, PIK3R5, PLA1A, POLR1G, A2M, RUNX3, SPANXB1, TNFAIP6, PRKAR1B, KLRB1, KITLG, BNIP3, CACNB3, NBN, UTY, FAM124B, KMT2C, MAP3K8, NR3C1, CT45A1, CES3, TGFB2, TPSB2, THY1, CD7, CUL1, FCGR2A, CCL17, MUC5AC, MTOR, PDGFA, NUMBL, PPARGC1B, CYBB, LRP1, ITGA3, CREB1, RNF43, IL25, ZAP70, JUP, DTX3, GADD45G, BCL6, STAG2, GNA11, CD80, ITGAX, TRAF7, PLA2G4A, SHC2, IL7R, NLRC5, CD8A, PLAU, DMBT1, HLA-DMA, IL11RA, IRF5, MMRN2, MNAT1, ITGAL, CACNA2D4, HAMP, ENTPD1, GNG7, CD24, TPM4, FGF12, CCR9, MAD2L2, DAB2, IFT70A, EPCAM, ENDOG, HLA-DQA2, GLI3, PDGFRB, CD84, CBL, HLA-DOA, NCR1, JADE1, PCNA, CEBPB, ASPNAT, BBS1, FGF8, IKBKB, PRDX5, SOCS2, EPOR, SPA17, ITPK1, MIA, DOCK9, PC, FCRL2, UQCRQ, SETBP1, SIRPA, COL6A6, PAX5, MIB1, MAP3K13, JAK3, KAT2B, TMPRSS2, CREB3L1, TRAF1, NCF4, GDF15, NDUFB7, SIGLEC1, EFNA1, PPP2CB, NTRK1, FLNB, TNR, FAS, PTPN11, LILRA3, APP, PML, SLC2A1, PDPN, NDUFA7, CTNNB1, HLA-DMB, TNFRSF10C, CD180, GNAQ, NOD2, PPP3CB, COX4I1, TLK2, ATG7, UBB, IL18, ARNT, CASP1, PLA2G4E, ITCH, KIT, CD27, TMEM140, TBL1XR1, CTAG1B, CD1C, IL2RB, ANKRD28, RPL23, COL4A5, FZD6, ZBTB16, SPN, GZMK, SYT17, MBNL1, RRAD, TGFB3, PAX8, S100A7, KIR2DS3, CDKN1B, LGALS9, OASL, CD163, MFNG, MAP2K6, EPHA2, LTK, C8A, SERINC3, COL5A1, HRAS, PLA2G1B, TPM1, ROPN1, TNC, OTOA, HLA-B, FGF20, SPRY4, PYCARD, CD79A, XPA, CDC6, TBK1, KRAS, PDGFRA, POLR2A, CD8B, SOCS3, COL1A1, MELK, NFIL3, FGF23, PRLR, TAP2, CLCF1, FOXA2, FOLH1, HOXA10, CAPN2, PTCD2, PDGFC, ICAM4, ADH1B, KRT7, DGLUCY, MAGEA4, IL17RA, CD83, ANGPT2, KRT6B, CYFIP2, WNT10B, DEPTOR, CD40, NUF2, HSP90B1, CD47, IL12A, ATG10, RGMB, NSD3, PVRIG, CLEC7A, FOXC1, PGC, PRC1, IL10RB, NANOG, PHGDH, MDC1, TNFSF8, TNFSF12, POLR1B, CXCR2, JAM3, TFDP1, ITGB2, CCNE2, PNMA1, BNIP3L, FLNC, TREM1, BRD2, C1R, FLT1, TSPAN7, FOXO4, TNFRSF14, NOX1, KEAP1, LEF1, CD86, MAML2, LILRB1, C1QB, CCL3, MAP3K14, IFIH1, CD38, S100A12, BIRC3, ADH6, APLNR, TNFRSF10A, TOX, CD69, TICAM2, DDIT3, PDGFD, FN1, COLEC12, PLK1, PBK, BRCA1, LTB, MAP3K20, TPO, RELB, ESR2, IRF8, MAGEA3, GDF6, FUT8, MSR1, BAP1, LY86, SLAMF6, TACSTD2, BMP4, CALML3, ACSF3, PSPH, IL2RG, PLA2G6, INPP5D, PRMT8, CLU, MAP3K7, ELOB, ZBTB20, PLAUR, LY6E, CD44, GADD45B, PROM1, CCL19, RPLP0, CENPF, FANCF, IDH1, PYCR1, ESR1, PRF1, ATF2, ADAM12, ETS1, RPS27A, LCOR, CCL11, CMKLR1, THBD, NR4A1, PRR5, COX6B1, KLRC2, MAP3K1, CD14, RAC2, STAT6, COMP, TAB1, SOX17, CD58, TWF1, MCM4, UQCR11, IL32, RIPK3, IL13RA2, NEFL, FGFR3, PIAS4, CD74, VTCN1, PMS2, MS4A2, IL22RA1, EDN1, INHBB, SERPING1, FUBP1, IL1RN, IFNGR1, MLLT3, TOLLIP, IGLL1, CASP7, GATA2, MECOM, WEE1, ABL1, FCGRT, GABPA, PSMB2, TSLP, CCR4, SGK1, KLRG1, LEFTY2, PARP9, BIRC5, CCL4, PIK3R3, MMP1, ANXA1, PARP12, GBP2, ROR2, LRP5, CXCL2, C1QA, RIPK1, PTPRR, MRPL19
Column: jciinsight-8-157837-s176.xlsx-DEG_of_mild_vs_severe_DAD-Unnamed_0; jciinsight-8-157837-s176.xlsx-DEG_of_mild_vs_severe_DAD-Unnamed_8
Caption: Supplemental table 3

Paper: PMC9977306 (part 2 of 2)
